Source: Rummagene, which extracts columns of genes from supplementary tables. Genes are given as human symbols even where the study used another organism, and not in the table's order.

Genes (9): NUCLEOLIN ST14 SDCBP POLR3G CRYBG1 MMP11 C3 CDK5RAP2 C9
Column: vetsci-12-00325.nxml-Table_2-Sample_ID

Paper: PMC12030863
